Paper: PMC7237271
Gene lists read by software from the paper's tables and supplementary files (Rummagene). Names were converted to human gene symbols, whatever the organism studied; row order is not kept.

Column: EN-29-150.nxml--Gene
Caption: of the primers for PCR and the length of product size are listed in **Table 1**  Primer sequences for RT-PCRSIRT1SIRT2SIRT3SIRT4SIRT5SIRT6SIRT7GAPDH
Genes (8): GAPDH SIRT1 SIRT2 SIRT3 SIRT4 SIRT5 SIRT6 SIRT7
